Paper: PMC8687818
Source: Rummagene, which extracts columns of genes from supplementary tables. Genes are given as human symbols even where the study used another organism, and not in the table's order.

Column: ECAM2021-9930082.nxml--Target_name
Caption: searched in the GEPIA database, and 20 core targets were filtered through “overall survival” (**Table 2**)  Information on 20 core targetsPTGS2PIK3CGRELABCL2PRKCBCYCSHIF1ANFATC1IL2BIRC5SERPINE1FOSL1EGLN1CHEK1MMP3SPP1CD40LGHK2FOSL2CCNA2
Genes (20): BCL2 BIRC5 CCNA2 CD40LG CHEK1 CYCS EGLN1 FOSL1 FOSL2 HIF1A HK2 IL2 MMP3 NFATC1 PIK3CG PRKCB PTGS2 RELA SERPINE1 SPP1
